Gene lists read by software from the paper's tables and supplementary files (Rummagene). Names were converted to human gene symbols, whatever the organism studied; row order is not kept.

Genes (5): ANKRD11, CHD8, CTCF, LMNA, RERE
Column: mmc1.pdf-61-cohort; mmc3.pdf-69-cohort

Genes (6): CNTNAP2, FBXL4, HMGCS2, MPV17, SETD2, SUOX
Column: mmc1.pdf-64-cohort; mmc3.pdf-72-cohort

Genes (20): ACADM, AIRE, ANKRD11, ATP13A2, CHD8, CLDN16, CNTNAP2, CTCF, CYP21A2, EHMT1, FBN1, FBXL4, FGD1, GLI3, HMGCS2, IKZF1, ITPR1, KCNH5, KDM6A, LMNA
Column: mmc1.pdf-66-Cohort; mmc3.pdf-74-Cohort

Genes (24): MPV17, NBAS, NF1, PTPN11, RERE, RPGRIP1, SAMD9L, SATB2, SCN2A, SCO2, SETD2, SMAD3, SMARCB1, SMARCC2, SPTAN1, SUOX, TBCK, TBX1, TBX5, TGFBR1, UMOD, WWOX, ZFX, ZMYM3
Column: mmc1.pdf-67-Cohort; mmc3.pdf-75-Cohort

Genes (33): EHMT1, FBN1, FBXL4, FGD1, GLI3, IKZF1, ITPR1, KCNH5, KDM6A, LMNA, MPV17, NBAS, NF1, PTPN11, RPGRIP1, SAMD9L, SATB2, SCN2A, SCO2, SETD2, SMAD3, SMARCB1, SMARCC2, SPTAN1, SUOX, TBCK, TBX1, TBX5, TGFBR1, UMOD, WWOX, ZFX, ZMYM3
Column: mmc2.xlsx-hpo_fet-Cohort

Paper: PMC12824607
